Paper: PMC9027881
Gene lists read by software from the paper's tables and supplementary files (Rummagene). Names were converted to human gene symbols, whatever the organism studied; row order is not kept.

Column: 13046_2022_2355_MOESM4_ESM.xls-Sheet_1-Table_S3_Differentially_expressed_genes_induced_by_Lsm12_knockdown
Caption: upregulated and 440 downregulated genes, in Lsm12 knockdown SCC-25 cells (Fig. 5a, Supplementary Table **S3**)  Additional file 4: Table S3. Differentially expressed genes induced by Lsm12 knockdown
Genes (661): EYA1, TMEM200A, RBCK1, AKAP7, TCIM, RIPOR2, MYO1G, KY, BMP7, NSUN7, STMN3, RNF125, HSD17B8, GARIN2, ACTBL2, E2F8, IL4I1, CYP4X1, GPM6B, CYP11A1, TMA7, RHEX, LURAP1L, SYBU, RBMX, GATA5, GPR75-ASB3, AMN, ZNF524, CAPN5, HID1, CLDN14, SOX6, THBS1, OSCAR, ZNF711, APLP1, NEBL, MMP1, ITGB6, TP53I3, GCNT7, NFATC4, PTCHD4, LECT2, CDH16, PCDH10, LOXL1, FOLR3, ANXA10, KCNH3, SPATA21, B3GNT8, RAB9B, NANOS1, SYNE3, PLPP7, ENTPD2, PEG10, SERPINA1, AMTN, GPBAR1, TXNIP, MSI1, LZTS1, CLGN, AKR1B1, MEIS3, TNIP3, MGAT5B, MYEF2, TAGLN, PRSS35, ADGRE1, PYGO1, PTPRZ1, ENKUR, SERPINA6, GPR132, SERPINB3, PPM1N, GPM6A, TGM2, RCSD1, PKD1L1, ADAMTS12, PPP1R35, SLC7A11, AADAC, THBS4, VLDLR, IGFL1, FABP6, FAM89A, CCDC190, PRMT8, FBXL16, MAMDC2, KLHDC7B, FLG, IGSF9B, NMB, RNF17, ABCC2, KCNK9, CCN2, CACNA1C, GJB4, CLDN7, L1CAM, HRK, MESP1, SEMA3B, HES5, SLFN12L, TMSB15A, CFAP276, RAMP2, VIT, NUP210, NOXA1, CXCL11, MAPK15, BPIFB4, CKM, CXCL6, SEMA5B, NALF2, TXNDC5, HOXB13, CFI, ICAM5, FAM111B, JAKMIP3, COL3A1, FHAD1, ATP8A2, GNRH2, PDZK1IP1, GREM1, AQP3, PTPRH, TRIB3, CYP1A1, CXCL14, IRF4, NSG1, ZNRF3, NID2, ELOVL7, TENT5A, PLAT, CRTAC1, PCDHAC2, ODAM, ARRDC4, GGT6, MACROD2, VEPH1, ADAM28, PAQR6, AQP11, ZEB1, MSC, FOXF1, SLC2A10, SEL1L, CLDN1, DGKG, KIAA1755, CST6, KRT4, VGF, GREP1, TLCD4-RWDD3, AMOT, PSG4, H4C3, SERPINB2, GEM, SLC6A15, CHMP4C, RFLNA, PRX, MTARC1, SEMA5A, FLNC, NGF, ZNF750, SLC28A3, ZNF549, VWA5A, SAMD12, ZNF611, EPGN, KIR2DL4, CXCL8, TCERG1L, CTF1, TMEM260, LGALS9, ZNF93, EPHB4, RIMBP2, OTOGL, CEBPG, ALPK2, ABCA6, ATP2B4, MMEL1, KCNS1, MYOM3, FBN1, SOWAHD, IGFBP2, ANKRD1, NOS1, TMEM198, DPYSL3, VSTM5, ANK2, ELAPOR2, ALPL, ABCA10, ACTG2, POU3F1, PCDHB8, TC2N, IL7, ZBED2, CHRNA5, RENBP, SH2B2, HOOK1, PCSK1, CPNE7, WFDC3, ALOX5AP, RAB6A, USP51, ILDR1, KRT1, LTB, GPR37, EDN1, HS3ST6, ITGA11, B4GALNT4, KIF26B, GPSM3, LRRC8B, COL5A2, JPH2, TBXA2R, TET1, NR4A1, EML1, S100A8, TRIM31, MVB12B, SLC13A5, AXDND1, LGALS7, MMP9, TFR2, ZBTB7C, DISP2, GPD1L, EGF, FYB1, ARC, CLIC3, ANKRD6, SPACA9, NRCAM, MATK, PRPH, CCL5, C16orf89, CSMD3, NTN5, CTXN1, PHF24, ABCA9, GNG2, GNE, CIMAP1A, ELFN1, NNMT, DMGDH, EFNA3, CYP17A1, PTPRQ, LY75, PAPPA, SCN11A, IL7R, ZNF793, TGFBR3L, KRT13, MIA2, ADAT3, CEBPA, CDKN2C, FLT1, SYT17, C1QL1, HLA-DPB1, FGF1, EPHB1, BICDL2, CYBRD1, CP, CIMAP1C, P2RY6, ERVW-1, PLPP4, KREMEN2, ARMH4, IL1R1, EFCAB12, ADRB1, SPP1, ITPKA, ADAM8, LAPTM5, TERT, CNGB1, FRAS1, DYNLRB2, CEP112, LONRF1, ARHGAP40, GRIN2D, CCND2, ARHGEF6, SLC2A12, SACK1C, ANGPTL8, NOTCH3, C1QL3, SORD, ISLR2, DLX5, DHRS2, SRGN, EPHB6, PTN, ITGA7, GRIN3B, POSTN, ABCA3, GCNT3, DHFR, EVA1C, TSPAN1, FAM186A, HSD17B6, MYPN, NCF2, SORT1, HLA-DOB, BEGAIN, TMEM59L, TEK, NTRK2, NHLRC4, CELSR2, CACNG4, OVOL2, PPAN, H2BC18, KALRN, DYNC1I1, AXIN2, SLC22A17, CYP51A1, CXCL9, GRB14, EGR2, EN2, ENTREP2, PLSCR4, NEURL1, PLK5, TLR4, INSYN2B, GPRC5B, ADAMTS14, F12, GXYLT2, PRSS27, LGALS9C, CCL26, PALM, BTBD16, MMP13, KLK13, ART3, SCG2, PRTFDC1, SOX12, SCN9A, NR5A1, CPA4, DOC2B, ANO1, GNG11, DOCK10, FRMD5, GRIN1, SPMIP8, GDF15, LGALS9B, RBM24, ADAM12, MMP3, SYT7, PGBD5, HMGN5, PRSS12, MRGPRX3, IRS2, CD200R1, CPM, PRRT4, FMO4, THEMIS2, NPR3, EGR3, S1PR3, TMEM125, NFAM1, ALPG, KNDC1, GCNT4, TNN, HMOX1, NELL2, SCARF2, GBP2, TNFAIP6, FGFR3, LGALS2, NGFR, TIPE1, EFEMP1, ICOSLG, ACE2, H4C15, RTL5, SPTA1, CYP1B1, DPP4, GJA3, BMP6, LSAMP, COL1A2, TM4SF1, MAGEB2, ADAMTS9, AKR1B10, FCGBP, ZNF630, IL33R, DCN, TMEM238, MAP3K15, ADAMTSL1, CLDN11, CHSY3, KRT34, ME1, KCNJ2, ALOX12B, LDLRAD4, THY1, PLXNA4, ROS1, AEBP1, GLIS3, TOX, NAGS, NIPAL4, TGM1, CXCL1, SAA1, ABHD8, APOE, CARD9, S100A9, PHOSPHO1, RTN4RL1, CYP4F3, OTULINL, KRT81, LRRTM2, LAMC3, GIMAP6, TPM1, CARMIL2, MAP1B, NUTM1, SLC16A9, MINDY2, VIM, SLC5A12, GPC2, SHOX2, CELF5, DBNDD1, COCH, PCDHGA3, DIRAS1, RFFL, H2BC15, C2orf81, ZBTB16, ARL14EPL, TCHH, GFPT1, CTTNBP2, CNGB3, MAGEA11, SCG5, COL8A1, SLC18A2, ANKRD34A, EPPK1, FPR1, PGLYRP3, MARCHF9, COX6B2, TBC1D30, SMPX, MERTK, KCNMA1, FDCSP, CNTN4, IL6, BOLA2B, C1S, NMNAT3, ASB9, PCSK9, ZNF92, INHBB, C1QTNF2, IDO1, DDIT3, HES7, BBOX1, RIBC1, LRRC7, HES6, MUC4, ZNF708, LY96, CYP7B1, TBC1D4, ENDOD1, NPAS1, LRRC17, OCLN, BCAM, HLA-DPA1, SPMIP5, TNFRSF11B, CENPW, HSPA6, PTPRB, ACP3, PI16, FYN, ASTL, BMPR1B, BCL2L14, WIPF3, PAK3, GRIP2, PCLAF, FSTL1, RPS6KA5, FAXC, MYH15, LRRC15, ZNF501, SYT2, IFRD1, SLC16A12, ANKRD13B, MAB21L1, TMEM71, ADAMTSL4, SLC29A4, NTF3, CCDC78, ZSCAN31, EPB41L4B, MADCAM1, AREG, PRDM12, SH3RF3, DAAM2, HTR1D, STC1, HR, PRKAR2B, IDH1, MFSD6, H3C12, C9orf50, ERO1B, LSM12, ADGRE2, PCSK1N, LAMB3, DIO2, CXCL10, STX11, IL24, LURAP1, SLC2A4, HIPK2, SIGLEC1, FAM151A, SERPINB4, ACTA2, LUM, C8G, VSTM4, RHOBTB1, P2RY8, SLC6A20, NPNT, PPP1R3C, ASPNAT, LAMA4, CYB561A3, IKZF3, TRO, WNK2, PATL2, FAT3, PRR35, ATP10A, ITM2A, PLA2G4F, CARMIL3, IL13RA2, ARNT2, NAIP, OXCT2, SOCS2, NPDC1, CLEC7A, UGT8, EEPD1, ZNF813, JCAD, BMP4

Column: 13046_2022_2355_MOESM5_ESM.xlsx-SE_significant-Table_S4_Alternative_splicing_of_genes_induced_by_Lsm12_knockdown
Caption: 5′ splice site and A3SS (alternative 3′ splice site) events (Fig. 5e, Supplementary Table **S4**)  Additional file 5: Table S4. Alternative splicing of genes induced by Lsm12 knockdown
Genes (46): PHPT1, USO1, SLC37A2, CNOT1, PPIA, APLP2, CD44, MYO6, DMKN, PET100, HNRNPA2B1, ITGAE, WHR1, RBCK1, ATP5F1C, CCND3, PRDX5, FN1, PUF60, RTN3, PSAP, ATP5MK, EIF4G2, CTTN, MYL6, SMG1, HMGN1, LAMB3, RPS24, XAF1, PTHLH, BAG6, GNB1, HNRNPA1, SNRNP70, HNRNPC, HRAS, DPH7, UROS, OS9, TIMM8B, GALE, BRD9, EPN1, PHLDB2, UQCRH

Column: 13046_2022_2355_MOESM5_ESM.xlsx-RI_significant-RI_retained_intron
Caption: 5′ splice site and A3SS (alternative 3′ splice site) events (Fig. 5e, Supplementary Table **S4**)  Additional file 5: Table S4. Alternative splicing of genes induced by Lsm12 knockdown
Genes (13): NCKAP5L, DVL3, SRRM1, KRT17, LMNA, DDX5, RBM25, CHTOP, HMGN1, TRAPPC6B, SOD2, ID1, SRSF7

Column: 13046_2022_2355_MOESM5_ESM.xlsx-A5SS_significant-A5SS_alternative_5_splice_site
Caption: 5′ splice site and A3SS (alternative 3′ splice site) events (Fig. 5e, Supplementary Table **S4**)  Additional file 5: Table S4. Alternative splicing of genes induced by Lsm12 knockdown
Genes (7): RBM3, GRINA, CNOT8, EIF4G2, FNTA, OS9, PHPT1
